Paper: PMC11237718
Gene lists read by software from the paper's tables and supplementary files (Rummagene). Names were converted to human gene symbols, whatever the organism studied; row order is not kept.

Column: msphere.00250-24-s0002.pdf-4-FRR4
Genes (11): CIAO1 CIAO3 CIAPIN1 GLRX5 HSCB ISCA1 ISCA2 LYRM4 MMS19 NFU1 NUBPL
